Paper: PMC5812638 (part 3 of 3)
Gene lists read by software from the paper's tables and supplementary files (Rummagene). Names were converted to human gene symbols, whatever the organism studied; row order is not kept.

Column: pone.0192625.s010.xlsx-H7vsHUES9-genes
Genes (2015): A2M A2ML1 ABCA1 ABCA13 ABCA4 ABCA5 ABCC6 ABCC8 ABCG2 ABHD12B ABLIM2 ABTB2 ABTB3 ACADS ACAT2 ACHE ACKR3 ACO1 ACOT2 ACOT7 ACSBG1 ACSL1 ACSS2 ACSS3 ACTA1 ACTG2 ACTN4 ACTR3C ADA ADAM11 ADAM28 ADAM33 ADAM8 ADAMTS1 ADAMTS13 ADAMTS16 ADAMTS17 ADAMTS18 ADAMTS2 ADAMTS5 ADAMTS8 ADAMTS9 ADAMTSL4 ADAMTSL5 ADCY2 ADCY6 ADCY8 ADCY9 ADCYAP1 ADD2 ADGRE5 ADGRG2 ADGRL3 ADGRL4 ADM ADORA1 ADORA2B ADRA1D AFAP1L1 AFF3 AGA AGBL2 AGPAT2 AHDC1 AHNAK AHSP AIF1 AIFM1 AIFM3 AIPL1 AJAP1 AJM1 AK4 AKAP1 AKAP7 AKNA ALDH1A2 ALDH1A3 ALDH1L2 ALDOC ALKAL2 ALPG ALPK3 ALPP ALS2CL AMHR2 AMIGO1 AMY2B ANG ANGPT1 ANGPT2 ANK1 ANK2 ANKLE1 ANKRD1 ANKRD18A ANKRD33 ANKRD34B ANKRD36C ANKRD6 ANKRD65 ANO2 ANO9 ANOS1 ANXA1 ANXA3 AP1G2 AP1M2 AP1S1 AP1S3 AP5M1 APBA2 APC2 APCDD1L APLN APLP1 APOB APOBEC3B APOBEC3C APOBEC3D APOC1 ARC ARHGAP10 ARHGAP15 ARHGAP24 ARHGAP31 ARHGAP40 ARHGEF15 ARHGEF17 ARHGEF19 ARHGEF5 ARHGEF9 ARID5A ARK2C ARL4C ARMH1 ARNT2 ARPC1B ARRB1 ARRDC4 ARSI ARSL ARTN ARX ASAP3 ASPDH ASPG ASS1 ASTN1 ASXL1 ATAD3C ATF5 ATG16L2 ATG4C ATOSB ATP10A ATP11C ATP1A2 ATP1A3 ATP2B1 ATP2B4 ATP5MC1 ATP8B3 ATP9A AURKB AUTS2 AXIN2 AZIN1 B3GALT1 B3GALT5 B3GNT3 B3GNT7 B4GALT6 BACE2 BACH2 BARHL1 BARHL2 BAX BBS1 BCAR1 BCL6 BCLAF3 BCO1 BEND6 BEX1 BEX5 BFSP1 BHLHE40 BHLHE41 BIN1 BIRC5 BMF BMI1 BMP2 BMP4 BMP5 BMP8A BMPER BNIPL BOC BOK BRI3BP BRINP1 BTBD17 BTBD19 BTG3 BTNL9 BUB1 C11orf96 C13orf42 C17orf107 C19orf33 C1QL1 C1QTNF1 C1QTNF3 C1orf21 C2CD4C C2orf92 C5 C6orf118 C6orf141 C8orf48 CA10 CA4 CA7 CABS1 CABYR CACHD1 CACNA1F CACNA2D4 CACNB3 CACNB4 CADM1 CADM3 CADPS CALB1 CALCOCO1 CALCRL CALD1 CALN1 CAMK2A CAMK2N1 CAMTA2 CAPN13 CAPN6 CAPRIN2 CAPS CARD11 CARD19 CASP3 CASZ1 CAT CAV1 CAV2 CAVIN3 CAVIN4 CBR1 CBR3 CBX4 CBX8 CCBE1 CCDC102A CCDC102B CCDC125 CCDC136 CCDC144A CCDC154 CCDC160 CCDC169 CCDC169-SOHLH2 CCDC181 CCDC183 CCDC191 CCDC30 CCDC57 CCDC60 CCDC69 CCDC74A CCDC85B CCN1 CCN2 CCNA1 CCNB1 CCNG2 CCNO CD177 CD320 CD37 CD44 CD74 CD82 CD9 CDA CDC20 CDC42EP3 CDC50B CDH18 CDH2 CDH7 CDH9 CDHR3 CDK1 CDK20 CDK3 CDK5R2 CDK6 CDKL5 CDKN1A CDKN1C CDKN2B CDKN3 CDON CDX2 CEACAM1 CEBPZOS CELF3 CELSR1 CELSR2 CEMIP2 CEP126 CEP162 CER1 CES3 CFAP300 CFAP410 CFAP44 CFAP65 CFAP70 CFAP77 CFAP91 CFAP96 CFLAR CFTR CGAS CGB7 CHCHD10 CHCHD2 CHCHD4 CHEK2 CHGA CHI3L1 CHODL CHP2 CHPF CHPT1 CHRD CHRNA9 CHRNB4 CHST2 CHST4 CHST7 CHST8 CILP2 CIMAP1B CITED2 CKMT1B CKS2 CLDN1 CLDN10 CLDN11 CLDN4 CLEC18B CLEC18C CLEC19A CLIP2 CLIP3 CLK1 CLN8 CLU CLUH CMAS CMBL CMTM5 CNFN CNIH3 CNKSR3 CNMD CNN1 CNTFR CNTN2 CNTN3 CNTN4 CNTNAP1 CNTNAP2 COBLL1 COCH COL11A1 COL12A1 COL13A1 COL16A1 COL21A1 COL22A1 COL23A1 COL27A1 COL2A1 COL3A1 COL4A5 COL4A6 COL5A2 COL7A1 COL8A1 COL8A2 COL9A1 COL9A2 COL9A3 COLEC12 COLGALT2 COMMD3-BMI1 COMT COMTD1 CORO2A COX17 COX6B2 COX8A COXFA4L2 CPAMD8 CPE CPEB1 CPED1 CPLANE1 CPNE4 CPNE9 CPT1A CPT1C CPZ CRABP1 CRACR2B CRB2 CREB5 CRIPTO CRIPTO3 CRISPLD2 CROT CRTC1 CRX CRYL1 CSAD CSRP1 CTDSP1 CTNNA2 CTNND2 CTSK CTSO CTSZ CTU2 CUBN CUZD1 CXCL3 CXCL5 CXCR4 CXXC4 CYB5A CYGB CYP1B1 CYP26C1 CYP27C1 CYP2B6 CYP2E1 CYP46A1 CYP51A1 CYRIA DAAM1 DACH2 DACT1 DACT2 DAPK2 DAZL DCAF12L1 DCC DCDC1 DCDC2B DCLK1 DCLK2 DCLK3 DCN DCUN1D4 DDAH1 DDIT4 DDN DDR2 DDT DDTL DDX60L DENND1B DENND6B DEPDC7 DEPP1 DES DGAT2 DHCR24 DHCR7 DHX58 DIPK1C DIPK2A DISP1 DKK1 DKK2 DLC1 DLGAP5 DLK1 DLL1 DLL3 DLX3 DMBX1 DMD DMPK DMRT3 DMRTA1 DNAAF4 DNAH1 DNAH6 DNAI1 DNAJA4 DNAJB5 DNAJC15 DNALI1 DOC2B DOCK2 DOCK3 DOCK8 DOK6 DOP1A DPEP3 DPPA2 DPPA4 DPY19L1 DPYSL5 DRC1 DRC11 DRC12 DRC4 DRD4 DSC3 DSEL DTNA DTWD2 DTX4 DUSP10 DUSP23 DUSP26 DUSP5 DUSP6 DUSP8 DYNC1I1 DYRK1B DYSF EAF2 EBF4 ECHDC2 ECSCR EDEM1 EDNRA EDNRB EEF1AKMT1 EEPD1 EFEMP2 EFNA1 EFNA5 EFS EGFLAM EGR1 EGR3 EHD4 EHHADH EID3 EIF2AK4 EIF5A ELF3 ELF4 ELFN2 EMID1 EML1 EML2 EMP1 EMX2 EN1 ENC1 ENKD1 ENPP1 ENPP2 ENTPD2 ENTREP1 EOGT EOLA1 EOLA2 EOMES EPAS1 EPB41L5 EPHA1 EPHA2 EPHA4 EPHA7 EPHB1 EPHX1 EPN3 ERAP1 ERBB4 ERFE ERG ERN2 ERV3-1 ERVH48-1 ERVMER34-1 ESYT3 ETNK2 ETV3L ETV4 ETV5 EXTL1 EYA2 F12 F3 F7 FABP5 FADS6 FAIM2 FAM110C FAM111A FAM114A1 FAM124B FAM167A FAM169A FAM171A2 FAM181B FAM20A FAM222A FAM227A FAM241B FAM24B FAM43A FAM43B FAM50B FANK1 FAR2 FAT3 FAT4 FBLIM1 FBLN7 FBN1 FBN2 FBN3 FBP1 FBRS FBXL13 FBXL14 FBXO10 FBXO4 FDFT1 FDPS FDXR FER1L5 FEZF2 FFAR4 FGD3 FGD5 FGF13 FGF18 FGF19 FGF9 FGFBP3 FGFR2 FGFR3 FGFR4 FHAD1 FHIP1A FHIT FHOD3 FIBCD1 FIBIN FIGN FIGNL2 FJX1 FKBP14 FLI1 FLNB FLRT3 FLT1 FLYWCH1 FNDC5 FOLR1 FOSL1 FOXB2 FOXC2 FOXD3 FOXG1 FOXL2NB FOXO1 FOXP4 FPGT FPGT-TNNI3K FRMD3 FRZB FSIP2 FST FUT4 FXYD2 FXYD5 FXYD6 FXYD6-FXYD2 FYB2 FZD10 FZD3 FZD7 FZD8 G0S2 GAB2 GABRA5 GABRB3 GABRP GAD1 GADD45B GAL GALNT10 GALNT3 GALR1 GARIN1B GARIN5B GAS1 GAS6 GASK1B GATA2 GATM GBE1 GBX2 GCHFR GCK GCNT1 GCNT2 GCNT4 GDA GDF11 GDF15 GDF3 GDF7 GDPD2 GFPT2 GJA4 GK GLB1L3 GLI3 GLIPR1L1 GLIS3 GLRB GLRX GLTP GMPR GNB1L GNG11 GOLGA8A GOLGA8B GPC3 GPC4 GPER1 GPI GPR160 GPR162 GPR176 GPR3 GPR37 GPR39 GPR50 GPR78 GPRIN1 GPRIN3 GRAMD1A GRAMD1B GRB7 GREB1L GREM1 GRHL1 GRHL3 GRIA3 GRID1 GRID2 GRIK3 GRIN2A GRM4 GRP GRPR GSTM3 GSTO1 GTF2H2 GUCY1B1 GUCY2C H1-0 H3Y1 H3Y2 HAND1 HAPLN1 HAPLN3 HAS3 HDC HECTD2 HECW1 HECW2 HEMK2 HEPACAM2 HERC5 HES4 HES5 HES6 HEY1 HEY2 HGF HGSNAT HHAT HHIP HHIPL1 HHLA1 HIF3A HK1 HLA-DPB1 HLA-F HMGB3 HMGCR HMGCS1 HMOX1 HNMT HNRNPM HOXA10 HOXA3 HOXA7 HOXA9 HOXB2 HOXB3 HOXB6 HOXB9 HOXC10 HOXC4 HOXC6 HOXD1 HOXD3 HOXD4 HOXD9 HPCAL4 HPDL HPRT1 HPSE HPSE2 HRH2 HRH3 HS6ST2 HSD11B2 HSPA12A HSPA2 HSPA4L HSPB1 HSPB8 HSPD1 HSPE1 HSPE1-MOB4 HTATIP2 HTR2C HTR6 HTR7 HTRA3 HUNK HYCC1 HYDIN ICA1L ID2 ID4 IDH1 IDH3A IDNK IDO1 IDS IDUA IER3 IER5L IFFO2 IFI16 IFI30 IFI6 IFITM1 IFITM2 IFT70A IFT70B IFT81 IFT88 IGDCC4 IGF2 IGFBP4 IGFBP5 IGFBP6 IGFN1 IGSF8 IGSF9 IKZF2 IL11RA IL13RA1 IL17D IL17RD IL1RAPL1 IL20RA IL34 IL6R ILDR2 INPP5D INS-IGF2 INSC INSIG1 INSM1 IQCE IQCN IQGAP2 IQSEC2 IRAK1BP1 IRS4 IRX1 IRX2 IRX3 IRX5 IRX6 ISLR ISLR2 ISOC2 ITGA8 ITGA9 ITGAM ITGAX ITGB5 ITIH5 ITM2A ITPR1 ITPR2 ITPRIP IZUMO4 JAG1 JAK1 JAKMIP1 JARID2 JAZF1 JPH2 JUN KANK4 KAT2B KCNA1 KCNA4 KCNA6 KCNB1 KCNC3 KCNF1 KCNH5 KCNJ13 KCNK10 KCNK12 KCNK17 KCNK5 KCNN3 KCTD12 KCTD15 KCTD8 KDM4E KDM6B KDR KHDC1L KIAA0040 KIAA1755 KIF2C KIFC3 KIRREL2 KIT KITLG KLF11 KLHDC7A KLHDC8A KLHDC8B KLHL13 KLHL4 KNSTRN KPNA2 KREMEN2 KRT18 KYAT1 L1TD1 LACTB LAMA4 LAMA5 LAMB2 LAMC3 LASP1NB LBH LCK LCP1 LDB2 LDHD LDLR LDOC1 LEF1 LEFTY1 LEFTY2 LFNG LGI1 LGR5 LHFPL2 LHX2 LHX5 LILRA6 LILRB3 LIM2 LIMA1 LIN7A LIX1 LMNTD2 LMO1 LMO7 LMX1A LMX1B LNPEP LOX LOXL1 LPAR1 LPAR3 LPAR4 LPAR6 LPL LRAT LRATD2 LRIG3 LRP11 LRP2 LRP8 LRRC2 LRRC34 LRRC3B LRRC4 LRRC49 LRRC4B LRRC4C LRRC56 LRRC61 LRRC69 LRRC8C LRRC8E LRRFIP1 LRRIQ1 LRRIQ3 LRRN2 LRRTM1 LSAMP LTBP1 LTBP2 LUM LUZP2 LY6H LY6L LYN LYPD1 LYPD3 LZTFL1 LZTS1 MAB21L2 MAB21L4 MACROD2 MACROH2A2 MAFF MAGEB17 MAML3 MAOA MAP10 MAP1A MAP1LC3B2 MAP2 MAP2K3 MAP3K21 MAP3K5 MAP3K8 MAP6 MAP7 MAP7D2 MAPK10 MAPK11 MAPK15 MAPK4 MAPRE3 MARS2 MAST2 MB21D2 MBNL2 MBNL3 MBOAT1 MBP MCF2 MCF2L MCHR1 MCOLN3 MCRIP2 MDGA1 MDM2 MECOM MED13L MEF2C MEIS1 MEIS2 MEOX1 MET METAP1D MFSD1 MFSD2A MGAT4C MGST1 MICB MIXL1 MLKL MLLT3 MLPH MME MMP17 MMP2 MMP23B MMP9 MOK MOSPD1 MPP1 MRAP2 MRC2 MRPL2 MRPS9 MSANTD2 MSH2 MSI1 MSI2 MSLN MSMO1 MST1 MSX1 MSX2 MT1X MTARC2 MTLN MTM1 MTSS1 MUC1 MUC3A MUC4 MUC6 MVD MX1 MXD4 MYB MYC MYF6 MYL7 MYLK MYO15A MYO15B MYO1F MYO3B MYO7A MYOCD MYORG MYRIP NAALAD2 NABP1 NANOG NANOGP8 NAPRT NAV1 NAV3 NCAN NCCRP1 NCOA6 NCR3LG1 NDST4 NEBL NECAB2 NECTIN4 NEFM NEGR1 NEO1 NEU4 NFASC NFE2 NFE2L3 NFKBIZ NGEF NGRN NHLH1 NHLRC1 NHSL2 NIPAL1 NKAIN4 NKD1 NKX1-2 NKX3-2 NKX6-1 NLGN4X NLRC5 NLRP1 NLRP12 NLRP2 NMNAT3 NMRK2 NMU NNAT NOCT NODAL NOG NOS2 NOTCH3 NOTCH4 NOTUM NOVA1 NPAP1 NPHP1 NPIPB15 NPM3 NPR1 NPR3 NPTX2 NPY NPY1R NQO1 NR2E1 NR2F1 NR2F2 NR3C1 NR4A3 NR5A1 NR5A2 NRBP2 NRCAM NRG2 NRIP1 NRIP3 NRK NRROS NRXN1 NRXN3 NSDHL NTF3 NTF4 NTN1 NTN3 NTNG2 NTS NUAK2 NUDCD1 NUDT1 NUDT15 NXPH3 NXPH4 NYNRIN OAT OC90 OCIAD2 ODAD4 OGDHL OLFM3 ONECUT1 OSBPL10 OSCAR OSCP1 OSTF1 OTOF OTOGL OTX1 OTX2 OVCH2 P2RX2 P2RX6 P2RY1 PABIR2 PABPC1L PADI1 PADI2 PADI3 PAK1 PALD1 PAM PAMR1 PAPLN PAPSS2 PARD3B PARD6A PARM1 PAX2 PAX3 PAX6 PAX7 PAX8 PBLD PBXIP1 PCBP4 PCDH17 PCDH18 PCDH19 PCDH7 PCDH8 PCDHB10 PCDHB11 PCDHB12 PCDHB13 PCDHB14 PCDHB15 PCDHB2 PCDHB3 PCDHB4 PCDHB5 PCDHB6 PCDHB7 PCDHB9 PCED1B PCOLCE2 PCSK7 PDE10A PDE1B PDE3A PDE6B PDE6G PDGFB PDGFRA PDHB PDK1 PDLIM3 PDP1 PDP2 PDPN PDZD4 PEAR1 PERP PEX11A PFN1 PGAM2 PGBD5 PGM1 PGM5 PGPEP1 PHC1 PHC2 PHETA2 PHLDA1 PHLDA2 PHLDA3 PHLDB2 PHOX2A PHYHIP PID1 PIEZO2 PIF1 PIGQ PIK3AP1 PIM2 PIN4 PIP4P2 PIP5K1B PITPNM3 PIWIL4 PJA1 PJVK PKD1L2 PKDCC PKIB PKLR PKNOX1 PKNOX2 PKP3 PLA2G2A PLA2G3 PLA2G7 PLAGL1 PLAGL2 PLAT PLAU PLCB1 PLCD1 PLCH1 PLCH2 PLCL2 PLD1 PLEKHB1 PLEKHF1 PLEKHG6 PLK2 PLK3 PLOD2 PLXNA2 PLXNA4 PLXNB3 PLXND1 PM20D2 PMAIP1 PMEPA1 PNCK PNMA2 PNP PNPLA5 PNPLA7 PNRC1 POLR3G POTEF POU4F1 POU5F1 PPA1 PPARGC1A PPFIA4 PPIC PPIF PPM1B PPP1R16B PPP1R3E PPP1R9A PPP2R2B PRAMEF12 PRDM12 PRDM16 PRDX1 PRELID3B PRELP PREX2 PRICKLE2 PRKCH PRKD1 PRKG1 PRMT2IP PRNP PROCR PRR11 PRRT2 PRRX1 PRSS33 PRSS56 PRTG PSAT1 PSD PSMB10 PTGR3 PTGS1 PTH1R PTPN13 PTPRB PTPRN2 PTPRO PTTG1 PTX3 PVRIG PXMP4 PXN PYCARD PYGO1 PYROXD2 QPCT RAB11FIP5 RAB20 RAB31 RAB33A RAB3IL1 RAB40B RABL2A RADX RAI1 RAI2 RAPGEF3 RASD1 RASD2 RASGRF2 RASL11B RAX RBBP8NL RBFOX1 RBM47 RBM5 RBPMS2 RD3 REC8 RELN REM1 REXO2 RFLNB RFPL2 RFPL4B RFX3 RFX4 RGMA RGS11 RGS9 RHBDL1 RHBDL3 RHOH RHOU RHPN1 RIMBP2 RIN2 RIPOR2 RNASE1 RNASE4 RND1 RND3 RNF128 RNF212 RNF217 RNF224 RNPC3 ROBO3 ROGDI ROR2 RP2 RPH3AL RPL22L1 RPP25 RPRM RPS6KA3 RRM2B RSPO1 RSPO2 RSPO3 RTN4RL1 RUBCNL RUFY4 RUNX1T1 RUNX2 RYR2 RYR3 S100A10 S100A11 S1PR1 SACK1F SAMD11 SAMD14 SAMD15 SAMD4A SAMD5 SAP18 SAPCD2 SARDH SARM1 SATB2 SC5D SCARA3 SCARB1 SCARF2 SCART1 SCD5 SCG2 SCG3 SCML1 SCN11A SCNN1G SCUBE1 SCUBE2 SCUBE3 SDHA SDHB SDK2 SEC14L2 SEC14L5 SEC24D SELENOP SEMA3B SEMA6D SENP7 SEPTIN5 SERPINA5 SERPINE1 SERPINE2 SERPINF1 SERTM2 SESN3 SETBP1 SEZ6 SEZ6L SFN SGK1 SGPP2 SGSM2 SH2D3A SH2D3C SH3BP5 SH3GL3 SHANK1 SHC2 SHC3 SHE SHFL SHISA3 SIX3 SKA3 SKAP2 SKIDA1 SKIL SLC12A4 SLC13A3 SLC13A4 SLC16A12 SLC16A4 SLC16A8 SLC16A9 SLC17A5 SLC17A9 SLC18A2 SLC1A1 SLC1A3 SLC1A4 SLC22A23 SLC22A3 SLC25A1 SLC25A14 SLC25A27 SLC25A29 SLC25A5 SLC26A1 SLC26A9 SLC2A1 SLC2A14 SLC2A3 SLC30A10 SLC34A2 SLC34A3 SLC35D3 SLC38A3 SLC43A2 SLC44A4 SLC46A1 SLC47A1 SLC49A3 SLC4A10 SLC4A7 SLC52A3 SLC6A8 SLC6A9 SLC7A11 SLC7A14 SLC7A8 SLC9A3 SLC9A7 SLC9A9 SLCO2A1 SLCO4A1 SLFN11 SLFN13 SLIT1 SLIT3 SLITRK6 SMAD7 SMAD9 SMIM10L2B SMN2 SMOC1 SMPD3 SMS SMTNL2 SNAI2 SNCAIP SNCB SNCG SNPH SNRPG SNRPN SNURF SOAT1 SOBP SOCS1 SOHLH2 SORBS2 SORCS3 SOX10 SOX11 SOX15 SOX21 SOX4 SOX5 SOX9 SP140 SP140L SP5 SP6 SP7 SP8 SPAG6 SPATS2L SPEF2 SPHK1 SPIB SPOCK3 SPON2 SPP1 SPRY2 SPRY4 SQLE SRGAP3 SRPK3 SSBP2 SSC5D SSTR1 ST6GALNAC4 ST8SIA2 STAC2 STAG3 STAP2 STC1 STEAP3 STMN3 STOM STOX1 STXBP1 SULF1 SUSD3 SV2C SYNDIG1 SYNJ2 SYNM SYP SYPL2 SYT12 SYT17 SYTL1 SYTL2 SYTL4 SYTL5 TAC1 TAF11L12 TAGLN TAGLN2 TAGLN3 TANC2 TBC1D2 TBC1D30 TBC1D32 TBC1D8 TBC1D8B TBCA TBX15 TBX3 TCERG1L TCF15 TCF24 TCL1B TCTN1 TDRD6 TEC TEKT2 TENM4 TENT5A TENT5B TERT TES TET2 TEX13B TEX14 TFAP2A TFAP2B TFAP2C TFCP2L1 TFPI TFPI2 TFRC TGFA TGFB1I1 TGFB2 TGFBR3 THBS1 THBS3 THBS4 THY1 TIAM1 TIMM10 TIMP4 TINAGL1 TIPE1 TJP3 TKT TLE4 TLR4 TLR5 TLX2 TM4SF1 TM4SF18 TMBIM4 TMC4 TMEM114 TMEM121B TMEM132C TMEM132D TMEM169 TMEM175 TMEM26 TMEM52 TMEM63A TMEM88 TMPRSS13 TMPRSS2 TMPRSS9 TMSB4X TMT1A TMTC2 TNC TNFAIP3 TNFRSF10A TNFRSF11B TNFRSF12A TNFRSF19 TNFRSF8 TNFSF9 TNIK TNMD TNNI3K TNNT3 TNRC18 TNS3 TNS4 TOGARAM2 TOMM7 TOR4A TOX2 TOX3 TP53I11 TPBG TPPP3 TPRX1 TPST2 TRABD2B TRAF1 TRAF3IP2 TRAM1L1 TRDN TRIL TRIM14 TRIM17 TRIM4 TRIM43 TRIM43B TRIM47 TRIM58 TRIM69 TRIML2 TRMT9B TRPC4 TRPC6 TRPM3 TRPM8 TRPV1 TRPV3 TSC22D1 TSGA10IP TSHZ3 TSPAN10 TSPAN11 TSPAN18 TSPAN19 TSPEAR TSPOAP1 TSPYL4 TSPYL5 TTC14 TTC29 TTC39A TTC9 TTLL3 TTLL7 TTYH1 TTYH2 TUBA1C TUBA4A TUBB2A TUBB2B TUBB6 TUSC1 TXNRD2 TYMP UAP1L1 UBASH3B UBE2C UBE2QL1 UBE2S UBE3A UBE3D UGT3A1 UNC13A UNC80 UPP1 USHBP1 USP44 USP49 USP6 UTF1 VAMP8 VANGL2 VASH2 VCAM1 VCL VDAC1 VEGFA VEGFC VGF VILL VMAC VMO1 VRTN VSTM2L VWA3A VWC2 VWDE VWF WASF3 WASHC1 WDR19 WDR31 WDR44 WDR72 WDR73 WDR97 WEE1 WFIKKN1 WIPI1 WLS WNT1 WNT10B WNT2B WNT3A WNT4 WNT5B WNT7B WNT8B WSB1 WSB2 XIAP XK YAF2 YPEL2 YPEL4 ZBBX ZBTB16 ZC3H12C ZC3HAV1L ZCCHC9 ZDHHC19 ZDHHC22 ZDHHC9 ZEB2 ZFHX3 ZFHX4 ZFP3 ZFP42 ZFP57 ZFPM2 ZFTA ZFYVE28 ZGLP1 ZHX1 ZIC1 ZIC4 ZMAT3 ZMAT4 ZNF107 ZNF135 ZNF138 ZNF141 ZNF165 ZNF214 ZNF22 ZNF232 ZNF248 ZNF253 ZNF280C ZNF280D ZNF283 ZNF311 ZNF345 ZNF354C ZNF37A ZNF385A ZNF385B ZNF398 ZNF423 ZNF429 ZNF436 ZNF44 ZNF446 ZNF454 ZNF467 ZNF471 ZNF483 ZNF486 ZNF491 ZNF493 ZNF503 ZNF506 ZNF521 ZNF525 ZNF528 ZNF568 ZNF572 ZNF577 ZNF578 ZNF585B ZNF594 ZNF608 ZNF626 ZNF66 ZNF667 ZNF677 ZNF680 ZNF682 ZNF69 ZNF697 ZNF703 ZNF732 ZNF737 ZNF770 ZNF780B ZNF829 ZNF85 ZNF879 ZNF880 ZNF90 ZPLD1 ZSCAN1 ZSCAN10 ZSCAN2 ZSCAN23 ZSCAN4 ZSWIM5 ZXDA ZYG11A

Column: pone.0192625.s010.xlsx-HUES1vsHUES8-genes
Genes (193): ABCA4 ABCC8 ABI3BP ACSL4 ACTA1 ACTN3 ADA2 ADGRE2 ADRA2A AFP AGAP4 ALDH1A1 ALDH3B1 ALKAL1 ANKRD1 ANKRD45 ANXA1 APOA1 APOB ARHGEF6 C17orf107 C19orf33 CAPN6 CAT CEP85L CHCHD2 CLDN11 CLEC2A COL6A3 CRHBP CST1 CTSF CXCL11 CYP26C1 DDX3Y DLX5 DMRTA2 DNAJB7 DNAJC15 EIF1AY ELMO1 ERV3-1 FAAH FAM181B FAM20A FAM24B FGF13 FGF17 FGFBP3 FOSL1 FPGT FSTL4 GDPD3 GLT6D1 GRIA2 GRIA3 GSTM1 HHLA1 HLA-C HLA-DOB HLA-DPB1 HPDL HS6ST2 HTR7 IER3 IGF2 KCNIP3 KDM5D KLHL13 KLRF2 KRT14 LCN9 LLPH LUZP2 LY6E LYNX1 MADCAM1 MAGEB17 MAOA MBNL3 MLC1 MMP1 MMRN1 MT1E MT1F MT1G MT1H MT1X MT2A MUC4 MXRA5 NALCN NCAN NLGN4Y NLRP2 NOS2 NPTX1 NQO2 NT5E NTS PABPC4L PAPPA PCDH19 PDK3 PIR PIWIL2 PKIB PLA2G2A PLXDC1 PRKX PRPH2 PTPRN2 PUDP RAB9B RIN3 RNASE1 RPS26 RPS4Y1 S100A14 SAT1 SEMA3C SERPINE1 SLC2A14 SLC30A8 SLCO2A1 SLITRK1 SMN2 SOST SPIN4 SPOCK3 SPX SRD5A3 SRY STK31 STMN2 TBL1Y TDRD5 TGFA THEM6 TMSB15B TMSB4X TMSB4Y TNNI1 TRDN TRH TRIM4 TRPC6 TRPM6 TSC22D3 TSPEAR TSPYL5 TTR TYRP1 USP9Y UTY WASHC1 WNT7B ZFP41 ZFY ZIC3 ZNF100 ZNF280A ZNF280D ZNF300 ZNF37A ZNF404 ZNF429 ZNF454 ZNF471 ZNF493 ZNF502 ZNF528 ZNF558 ZNF562 ZNF568 ZNF578 ZNF585A ZNF585B ZNF619 ZNF626 ZNF667 ZNF680 ZNF682 ZNF714 ZNF726 ZNF732 ZNF736 ZNF737 ZNF829 ZNF85 ZNF880 ZNF90 ZXDA

Column: pone.0192625.s010.xlsx-HUES1vsHUES9-genes
Genes (787): ABCA13 ABCA5 ABI3BP ABLIM2 ABTB2 ACKR3 ACTC1 ADA2 ADAM33 ADAM8 ADAMTS10 ADAMTS15 ADAMTS5 ADAMTS8 ADAMTS9 ADAMTSL1 ADCY2 ADCY8 ADCYAP1 ADGRE2 ADM ADORA1 ADORA2B AGA AHDC1 AHNAK AIFM3 ALDH1A1 ALDH1A2 ALKAL1 ALKAL2 ALX1 AMHR2 ANGPT1 ANGPT2 ANKRD1 ANKRD6 ANO1 ANOS1 ANXA1 ANXA3 AP1M2 APCDD1 APCDD1L APLN APLP1 APOB ARC ARHGAP15 ARHGAP22 ARMH1 ARSD ARSI ARX ASIC3 ASPDH ASPG ATAD3C ATOSB ATP10A ATP11C ATP1A2 AXIN2 B3GALT1 BACH2 BAIAP3 BARHL1 BCL6 BCO1 BFSP1 BMF BMP2 BMP5 BMPER BOC BRSK2 BTBD17 C11orf96 C20orf203 C3 C6orf118 CA10 CABS1 CACHD1 CACNA1B CACNA1F CACNA1G CACNB3 CADPS CALCOCO1 CALCRL CALN1 CAMK2A CAMK2N1 CAPN13 CAPN6 CAT CATSPERG CAV1 CAV2 CCBE1 CCDC160 CCDC169 CCDC172 CCDC183 CCDC191 CCDC33 CCDC60 CCDC69 CCN1 CCN2 CD74 CD82 CD9 CDC42EP5 CDCP1 CDH18 CDH2 CDH9 CDK5R2 CDK6 CDKN2B CDON CEBPZ CEP19 CEP85L CER1 CERCAM CFAP300 CFAP44 CFAP70 CFAP77 CFLAR CFTR CGB7 CHAC1 CHCHD2 CHGA CHI3L1 CHRNB4 CIMAP1B CLDN1 CLDN11 CLEC18B CLEC19A CLEC2A CLIP3 CMTM5 CNN1 CNTFR CNTN2 CNTN4 CNTNAP2 COL12A1 COL22A1 COL25A1 COL2A1 COL3A1 COL4A6 COL5A2 COL6A3 COL7A1 COL8A1 COL9A2 COLEC12 COMT COMTD1 CPE CRB2 CREBRF CRIPTO CRYBG1 CSAD CTHRC1 CTNNA2 CTSO CXCL11 CXCR4 CXXC4 CYP26A1 CYP26C1 CYP2E1 CYP46A1 DACT1 DACT3 DAZL DCC DCDC2B DCLK1 DCLK3 DDN DDX60L DENND1B DENND6B DGKI DHCR24 DISP1 DKK1 DLC1 DLG4 DLL1 DLX5 DLX6 DMBX1 DMD DMRT3 DMRTA1 DNAH1 DNAH2 DNAH6 DNAJC15 DOCK8 DOK5 DOK6 DPP4 DPY19L1 DQX1 DRD4 DSCAML1 DUSP23 DUSP4 DUSP5 DUSP6 DYRK1B EBF4 EDNRA EDNRB EFNA1 EGR3 EIF2S3B ELMO1 ELN EMX2 EN1 ENPP2 ENTREP1 EOMES EPHA7 EPHB1 ERBB4 EREG ERV3-1 ETV3L ETV4 EYA2 EZR FAAH FAIM2 FAM110C FAM181B FAM20A FAM222A FBLN5 FER1L5 FEZF1 FEZF2 FGF13 FLRT3 FLT1 FOLR1 FOSL1 FOXB2 FOXC2 FOXD3 FOXI3 FOXJ1 FOXK1 FOXL1 FPGT FPGT-TNNI3K FRAT2 FRZB FZD10 FZD5 GAD1 GAL GALNT10 GALNT3 GAP43 GARIN5B GAS1 GASK1B GBE1 GBX2 GCNT1 GCNT4 GDA GDF15 GDF7 GLB1L3 GLI3 GLT6D1 GNG4 GOLGA8B GPR176 GPR39 GPR50 GRAMD1B GREM1 GRID1 GSN GUCY1B1 H2BC21 HDC HECW1 HEPACAM2 HES3 HES4 HESX1 HEY1 HHAT HHEX HHIPL1 HHLA1 HLA-C HLA-DPB1 HLA-DRB1 HOXB2 HOXB9 HPRT1 HTR7 IDO1 IER5L IFFO2 IFI16 IGDCC3 IGFBP5 IKZF2 IL11RA IL1RAPL1 ILDR2 INMT IQCN IRX1 IRX3 ISM1 ITGA11 ITGA5 ITGA8 JAG1 JPH1 KANK4 KCNA1 KCNB1 KCNC3 KCNE5 KCNK10 KCNMA1 KDM6B KIAA0040 KIAA1755 KIRREL2 KLHDC7A KLHDC8A KLHDC8B KLHL13 KLRF2 KRT14 KRT17 L1TD1 LAD1 LAMA4 LAMC2 LAYN LBH LCN9 LEF1 LEFTY1 LGI1 LHX2 LILRA6 LILRB3 LIM2 LMNTD2 LMO3 LMO7 LMX1A LMX1B LONRF2 LOX LPL LRAT LRATD1 LRP4 LRP8 LRRC10B LRRC2 LRRC34 LRRC4B LRRN2 LRRTM1 LSAMP LUM LYN LYPD1 MAB21L2 MACC1 MAFB MAFF MAGEB17 MAGEL2 MAN1A1 MAP1A MAP1LC3B2 MAP2 MAP3K8 MAPK4 MAPRE3 MATN3 MBOAT1 MBP MDGA1 MECOM MEF2C MEIS2 MEOX1 MFSD2A MGLL MICAL2 MLLT3 MME MMP1 MMP23B MOK MSLN MSX1 MSX2 MT1E MT1G MT1H MT1X MT2A MTLN MTSS1 MUC4 MX2 MXD4 MXRA8 MYC MYF6 MYL7 MYO15B MYO3B NANOG NANOGP8 NAV3 NCAM1 NCAN NDST4 NETO1 NEURL1 NFE2 NFE2L3 NFIB NGEF NKD1 NLGN4X NLRP1 NMU NOCT NOG NOS2 NOTUM NPHP1 NPPB NPR1 NPR3 NPY NR2F1 NR2F2 NR3C1 NR4A3 NR5A1 NRBP2 NRCAM NRG1 NRG2 NRIP3 NT5E NTF4 NTS NWD2 OC90 OLFM3 ORAI3 OSTN OTOF OTOGL OTX1 OVCH2 P2RX6 PAPLN PAX2 PAX3 PAX6 PAX7 PBXIP1 PCDH10 PCDHB15 PCDHB5 PCDHGA10 PCDHGA12 PCDHGA3 PCDHGA8 PCDHGA9 PCDHGB4 PCDHGC3 PCDHGC4 PCDHGC5 PCSK6 PDE1B PDE4B PDGFB PDGFRA PDLIM3 PHC2 PHLDA1 PHLDA3 PIM2 PKHD1 PKNOX2 PKP3 PLA2G2A PLAGL1 PLCXD3 PLK2 PLXDC1 PMAIP1 POLE4 POLR3G POSTN POTEF POU3F2 POU4F1 POU5F1 PPFIA4 PPP1R16B PPP2R2B PRDM12 PRDM16 PRELP PREX1 PRKCG PRKCH PRRT2 PRRX1 PRSS56 PRTG PTGR3 PTH1R PTPRN2 PTX3 PUDP PYROXD2 QNG1 RAB20 RAB40B RAI2 RASGRF2 RASL11B RAX RBFOX1 RD3 RELN REM1 RFTN2 RFX3 RFX4 RGS5 RHOB RIMBP2 RIN2 RIPOR2 RNASE1 RNF217 ROBO3 ROR2 RPRM RPS26 RSPO1 RSPO2 RSPO3 RTN4RL1 S100A10 S100A11 S1PR1 S1PR3 SAMD5 SBF2 SCART1 SCD5 SCML1 SCUBE2 SCUBE3 SDK2 SEC14L2 SEMA3A SEMA3B SERPINE1 SERTM2 SESN3 SEZ6 SGPP2 SH2D3A SH3GL3 SH3RF3 SHANK1 SHC2 SHOX2 SIX3 SKIDA1 SLC16A12 SLC1A1 SLC1A3 SLC25A27 SLC26A9 SLC2A3 SLC30A8 SLC7A2 SLCO4A1 SLIT1 SLIT3 SLITRK6 SMAD9 SMPD1 SNAI2 SOBP SORBS2 SOX10 SOX5 SOX9 SP5 SP8 SPACA6 SPATS2L SPHK1 SPIN4 SPOCK3 SPRY4 SPX SSC5D SSUH2 ST8SIA2 STMN2 STMN3 STRA6 SULF1 SV2C SYNJ2 SYT10 SYT17 SYTL4 SYTL5 TACR3 TAGLN TAGLN3 TBC1D10C TEK TEKT2 TENM4 TES TFAP2A TFAP2B TFAP2C TFPI TFPI2 THBS1 THBS3 TIMM10 TIMP4 TINCR TLX2 TM4SF1 TM4SF18 TMC5 TMEM119 TMEM121 TMEM132C TMEM158 TMEM88 TMPRSS9 TNFRSF10A TNFRSF11B TNFRSF12A TNFRSF19 TNNI3K TNNT3 TNS2 TNS3 TP53INP1 TPBG TRABD2B TRIM22 TRIM38 TRIM4 TRPM6 TSHZ2 TSPAN18 TTC21A TTC29 TTLL3 TTYH2 TWIST1 TXNRD2 TYMP UBE3D UGP2 UNC5A UNC5C USP43 USP44 USP6 VANGL2 VCL VMO1 VRTN VSTM2L VWA3A VWA5B1 VWDE WASHC1 WDR44 WLS WNT1 WNT10B WNT2B WNT3A WNT4 WNT5B WNT7B WNT8B YPEL2 ZBBX ZBTB16 ZDHHC22 ZEB2 ZFHX3 ZFHX4 ZFP3 ZIC1 ZIC3 ZIC4 ZNF100 ZNF248 ZNF300 ZNF350 ZNF354C ZNF37A ZNF385B ZNF404 ZNF429 ZNF441 ZNF467 ZNF471 ZNF486 ZNF493 ZNF502 ZNF503 ZNF506 ZNF521 ZNF528 ZNF558 ZNF559 ZNF562 ZNF568 ZNF572 ZNF585A ZNF585B ZNF608 ZNF619 ZNF626 ZNF66 ZNF667 ZNF680 ZNF682 ZNF703 ZNF714 ZNF717 ZNF732 ZNF737 ZNF793 ZNF829 ZNF85 ZNF880 ZPLD1 ZSCAN1 ZXDA

Column: pone.0192625.s010.xlsx-HUES8vsHUES9-genes
Genes (768): A2M ABCA13 ABCA5 ABCC6 ABCC8 ABI3BP ACSL4 ACTA1 ACTC1 ACTG2 ACTN3 ADAM33 ADAM8 ADAMTS15 ADAMTS18 ADAMTS8 ADCY2 ADCY8 ADCYAP1 ADM ADORA1 AFP AGPAT3 AHNAK AIFM3 ALDH1A2 ALX1 AMOT ANGPT1 ANGPT2 ANKRD1 ANKRD36C ANKRD6 ANOS1 ANTXR2 ANXA3 APCDD1 APELA APLP1 APOA1 ARSD ARSI ARX ASPDH ASPG ATG4A ATOSA ATOSB ATP10A ATP1A2 ATP8A2 AXIN2 AZIN2 BARHL1 BARHL2 BCL6 BCLAF3 BCO1 BICDL2 BMF BMP1 BMP2 BMP5 BOC BTBD19 C11orf96 C13orf42 C6orf118 CA10 CACNA1F CACNB3 CALCOCO1 CAMK2A CAMK2N1 CAPN13 CAPS CASZ1 CCBE1 CCDC160 CCDC169 CCDC169-SOHLH2 CCDC191 CCDC33 CCDC60 CCDC80 CCN1 CCN2 CD82 CD9 CDC42EP5 CDCP1 CDH18 CDH9 CDK5R2 CDKN1C CDON CEBPZ CEP19 CERCAM CFAP44 CFAP70 CFLAR CFTR CGB7 CHCHD2 CHGB CHI3L1 CHRNB4 CLDN1 CLDN7 CLEC11A CLEC19A CNN1 CNTFR CNTN2 CNTNAP2 COL1A2 COL2A1 COL3A1 COL4A5 COL4A6 COL6A3 COL8A1 COL9A2 COLEC12 COLGALT2 COMTD1 CPE CPED1 CPXM1 CR2 CRABP2 CRB2 CRHBP CRIPTO CRIPTO3 CRYBG1 CST1 CST3 CTBS CTHRC1 CTSF CTSO CXCL5 CXCR2 CXCR4 CXXC4 CYP26A1 CYP26C1 CYP2E1 CYP46A1 DACT1 DACT3 DCC DCLK1 DCLK3 DDN DDX3Y DDX60L DENND1B DENND6B DEPP1 DGKI DISP1 DLC1 DLL1 DLX5 DMBX1 DMD DMRT3 DMRTA1 DNAH1 DNAH2 DNAJB7 DNAJC15 DOC2B DOCK8 DOK5 DOK6 DPP4 DPY19L1 DQX1 DRC11 DRD4 DUSP5 EBF4 EDNRA EDNRB EFNB1 EHHADH EIF1AY EIF2S3B ELL2 EMX1 EMX2 EN1 ENC1 ENPP2 ENTREP1 EOMES EPAS1 EPHA1 EPHA7 EPHB1 EPHB3 ERBB4 ESRP1 ETV3L ETV4 EYA4 FAIM2 FAM133A FAM181B FAM199X FAM227A FAM24B FAM43A FBLN7 FBN1 FBXL14 FEZF1 FEZF2 FGF12 FLRT1 FLRT3 FLT1 FOS FOXA2 FOXC2 FOXD3 FOXJ1 FOXK1 FOXL1 FOXP4 FRAT2 FRMPD3 FRZB FUT3 FZD1 FZD10 FZD5 GABBR2 GABRA5 GAD1 GADD45A GALNT10 GALNT3 GAP43 GARIN5B GAS1 GAS6 GATA4 GCK GCNT4 GDF7 GJA4 GLB1L3 GLI3 GPC3 GPER1 GPNMB GPR176 GPR39 GPR50 GRAMD2A GRB7 GREM1 GRHL3 GRIA2 GRPR GUCY1B1 H2BC21 H2BC5 HDC HEPACAM2 HES4 HES5 HESX1 HEY1 HHAT HHEX HLA-DQB1 HMCN2 HOXB2 HPDL HS6ST2 HTR3A ID2 IDO1 IER5L IFI16 IFI6 IFITM10 IGDCC3 IGFBP5 IKZF2 IL1RAPL1 IL6R ILDR2 INHBA INMT IQCE IQCN IRX1 IRX3 ISLR2 ISM1 ITGA8 ITPKB JAG1 JPH1 KANK4 KCNA1 KCNB1 KCNE5 KCNH5 KCNIP3 KCNK10 KDM5D KDM6B KIAA0040 KIAA1755 KIRREL2 KLHDC7A KLHDC8A KLHDC8B L1TD1 LAD1 LAMA4 LAMC2 LCK LEF1 LEFTY1 LGI1 LHFPL1 LHX2 LILRA6 LIM2 LIMS2 LIN7A LMCD1 LMNTD2 LMX1A LMX1B LOX LOXL1 LPAR6 LPIN1 LRAT LRATD1 LRP4 LRRC10B LRRC2 LRRC34 LRRC4B LRRC4C LRRN2 LRRN3 LRRTM1 LSAMP LUZP2 LY6E LY6H LY6L LY75 LY75-CD302 LYNX1 LYPD1 MAB21L2 MAFB MAGEL2 MAN1A1 MAOA MAP1A MAP1LC3B2 MAP2 MAP3K8 MAP6 MAPK4 MAPRE3 MATN3 MBNL2 MBNL3 MBOAT1 MDGA1 MECOM MEF2C MEIS2 MEOX1 MID1 MID2 MLC1 MLLT3 MME MMP1 MN1 MOK MORC4 MOSPD2 MSL3 MSLN MSX1 MSX2 MTSS1 MUC6 MXD4 MXRA5 MXRA8 MYC MYF6 MYO3B NALCN NANOG NANOGP8 NAV3 NCAN NDNF NDST4 NECAB2 NETO1 NFE2 NFE2L3 NFIB NGEF NHLH1 NIBAN1 NKD1 NLGN4X NLGN4Y NLRP1 NLRP2 NMU NOG NOS2 NOTUM NPIPA5 NPR1 NPR3 NPY NQO2 NR2F1 NR2F2 NR3C1 NR4A3 NR5A1 NR5A2 NRCAM NRG1 NRG2 NRGN NRIP1 NRIP3 NTNG2 NWD2 OAF OLFM3 ONECUT1 OTOF OTOGL OTX1 OVCH2 P2RX6 PABPC4L PABPC5 PAX2 PAX3 PAX7 PCDH10 PCDH11Y PCDH17 PCDH19 PCDHB5 PCDHGA1 PCDHGA10 PCDHGA12 PCDHGA2 PCDHGA3 PCDHGA7 PCDHGA8 PCDHGA9 PCDHGB6 PCDHGB7 PCDHGC3 PCDHGC4 PCDHGC5 PDE1B PDGFB PDLIM3 PDZD4 PHACTR3 PHC2 PHLDA1 PIGZ PIK3R1 PIM2 PIWIL2 PKHD1 PKIB PKM PKNOX2 PLA2G2A PLAGL1 PLCH2 PLP1 PMAIP1 PNPLA7 POLE4 POLR3G POMZP3 POSTN POTEF POU3F2 POU4F1 POU5F1 PPP1R16B PPP2R2B PRDM12 PRDM16 PRELP PREX1 PROM2 PROX1 PRPH2 PRRT4 PRRX1 PRSS56 PRTG PTGR3 PTH1R PTPRM PTPRN2 PTX3 PXDC1 PYROXD2 QNG1 QPCT RAB20 RAB36 RAB40A RAB40B RAB9B RAI1 RAI2 RASGRF2 RAX RBFOX1 RBM41 RBM47 RBPMS2 RD3 RELN REM1 RFTN2 RFX4 RGS5 RHOB RIMBP2 RIN2 RIPOR2 RNF144B RNF217 ROBO3 ROR2 RPS4Y1 RPS6KA3 RSPO1 RSPO3 RTL5 RTN4RL1 RYR2 S100A10 S100A14 S1PR1 SAMD5 SAT1 SCART1 SCD5 SCG2 SCML1 SCUBE2 SCUBE3 SDK2 SEC14L2 SEMA3B SEMA3C SEPHS1 SERPINE1 SERTM2 SESN3 SEZ6 SEZ6L SFMBT2 SGPP2 SH2D3A SH3RF3 SHANK1 SHC2 SIX3 SLC24A3 SLC26A9 SLC2A14 SLC2A3 SLC43A1 SLC7A3 SLIT1 SLIT2 SLIT3 SLITRK1 SLITRK5 SLITRK6 SMAD9 SMN2 SMPD1 SNAI2 SNAP91 SNX31 SOBP SOHLH2 SOST SOX10 SOX5 SOX9 SP5 SP6 SP8 SPACA6 SPATS2L SPEF2 SPHK1 SPP1 SPTSSB SRD5A3 SRY SSC5D SSUH2 ST8SIA2 STAC STC1 STRA6 SULF1 SULT1A1 SV2C SYCP2L SYNJ2 SYT10 SYT17 SYTL4 TAGLN TAGLN3 TANC1 TANC2 TBC1D32 TBL1Y TCEAL1 TCEAL3 TCEAL5 TEK TEKT2 TENM4 TERF1 TERT TFAP2A TFAP2B TFAP2C TFPI THBS1 THBS3 THEM6 TIMM10 TIMP4 TINCR TK2 TLX2 TMEM121 TMEM132C TMEM164 TMPRSS9 TMSB15B TMSB4Y TNFAIP3 TNFRSF11B TNFRSF12A TNFRSF19 TNNI1 TNNT3 TP53INP1 TPBG TPPP3 TRABD2B TRDN TRIL TRIM38 TRMT9B TRPC6 TRPV3 TSPAN18 TSPEAR TSPYL5 TTC29 TTYH2 TUBA4A TWIST1 TXNRD2 TYRP1 UBE3D UGP2 UNC13A UNC5A UNC5C USH2A USP43 USP44 USP6 USP9Y UTS2R UTY VCL VMO1 VSTM2L VWDE WASHC1 WLS WNT1 WNT10B WNT2B WNT3A WNT4 WNT5B WNT7B WNT8B XDH XK YAF2 ZBBX ZBTB16 ZCCHC18 ZDHHC22 ZEB2 ZFHX3 ZFHX4 ZFP3 ZFP41 ZFX ZFY ZIC1 ZIC4 ZMAT4 ZNF248 ZNF280D ZNF37A ZNF398 ZNF441 ZNF454 ZNF467 ZNF491 ZNF503 ZNF506 ZNF559 ZNF572 ZNF608 ZNF703 ZNF726 ZNF732 ZNF736 ZNF77 ZNF862 ZPLD1 ZSCAN1
